Paper: PMC3123203
Gene lists read by software from the paper's tables and supplementary files (Rummagene). Names were converted to human gene symbols, whatever the organism studied; row order is not kept.

Column: 1752-0509-5-87-S5.XLSX-Sheet2-Genes_ranked_from_the_most_frequent_to_the_least_frequent
Caption: in each sub-network and conducted enrichment analyses based on GO terms. See Additional File **5**  Additional File 5Genes shared by multiple gene sets in sub-networks  Click here for file
Genes (18): GPNMB, ELANE, CKS2, STAT1, MX2, ATP5F1D, MSMO1, NME1, ITGB5, IL1B, FOXM1, ABI1, RAB1A, POSTN, GNPNAT1, MX1, IGFBP3, ADIPOQ

Column: 1752-0509-5-87-S5.XLSX-Sheet2-Unnamed_3
Caption: in each sub-network and conducted enrichment analyses based on GO terms. See Additional File **5**  Additional File 5Genes shared by multiple gene sets in sub-networks  Click here for file
Genes (18): COL6A3, RAB2A, MX1, CCL4, HSPE1, CXCL1, ECT2, MTHFD1, AXL, CDKN1A, IRF4, BLNK, LCK, AQP7, NACC2, ATP2A2, CCNB1, ACTB

Column: 1752-0509-5-87-S5.XLSX-Sheet2-Unnamed_4
Caption: in each sub-network and conducted enrichment analyses based on GO terms. See Additional File **5**  Additional File 5Genes shared by multiple gene sets in sub-networks  Click here for file
Genes (18): HSPD1, DGAT1, OAS1, KIF2C, EEF1A1, COL1A2, SOD2, TNFSF10, PLAUR, MAD2L1, CXCL3, THBS2, EI24, MYC, TSPOAP1, ARL4C, NDRG1, HMGCS1

Column: 1752-0509-5-87-S5.XLSX-Sheet2-Unnamed_5
Caption: in each sub-network and conducted enrichment analyses based on GO terms. See Additional File **5**  Additional File 5Genes shared by multiple gene sets in sub-networks  Click here for file
Genes (18): FASN, VCAN, BUB1, CCNC, RGS4, BAK1, CXCL2, SOX7, TFRC, LPIN1, CD24, HSPH1, PGK1, GLUL, LDHA, MMP9, KIF11, STAT1

Column: 1752-0509-5-87-S5.XLSX-Sheet2-Unnamed_6
Caption: in each sub-network and conducted enrichment analyses based on GO terms. See Additional File **5**  Additional File 5Genes shared by multiple gene sets in sub-networks  Click here for file
Genes (17): DNAJB9, TFRC, COL6A3, CCL5, AURKA, CXCL5, ZYX, NTAN1, RETN, TAF1C, TOB1, SERPINE1, RAB2A, SRSF3, CD7, OAS2, ACTA2

Column: 1752-0509-5-87-S5.XLSX-Sheet2-Unnamed_7
Caption: in each sub-network and conducted enrichment analyses based on GO terms. See Additional File **5**  Additional File 5Genes shared by multiple gene sets in sub-networks  Click here for file
Genes (17): TP53I11, SPARC, SCD, CEBPD, VCAN, CCL2, CIDEC, CCNB2, ISG15, TNFAIP3, GATM, APEX1, S100A4, NUDCD2, ARHGAP1, COL1A2, TP53INP1

Column: 1752-0509-5-87-S5.XLSX-Sheet2-Unnamed_8
Caption: in each sub-network and conducted enrichment analyses based on GO terms. See Additional File **5**  Additional File 5Genes shared by multiple gene sets in sub-networks  Click here for file
Genes (18): ZNF507, S100A8, WEE1, PCGF2, CHI3L1, COX7B, CST7, CTPS1, COL3A1, ARL6IP5, UBE2C, CD44, TXNIP, CKS1B, BAD, CDK4, IFITM1, GNA13

Column: 1752-0509-5-87-S5.XLSX-Sheet2-Unnamed_9
Caption: in each sub-network and conducted enrichment analyses based on GO terms. See Additional File **5**  Additional File 5Genes shared by multiple gene sets in sub-networks  Click here for file
Genes (18): CXCL3, SNRPA1, NDUFS1, DNTT, CAP2, IER3, CDC20, EBNA1BP2, ATP1A1, COL6A1, TOP2A, ABLIM1, PRC1, CTNNA1, IFIT3, AGL, CEPT1, HBEGF

Column: 1752-0509-5-87-S5.XLSX-Sheet2-Unnamed_10
Caption: in each sub-network and conducted enrichment analyses based on GO terms. See Additional File **5**  Additional File 5Genes shared by multiple gene sets in sub-networks  Click here for file
Genes (18): ICAM1, COL1A2, NR1H3, TRIP13, GABBR1, IRF7, ENO1, NFKBIA, WEE1, FDPS, ACTR1B, HGF, CARHSP1, MKI67, CFLAR, LOX, CD9, CD151

Column: 1752-0509-5-87-S5.XLSX-Sheet2-Unnamed_11
Caption: in each sub-network and conducted enrichment analyses based on GO terms. See Additional File **5**  Additional File 5Genes shared by multiple gene sets in sub-networks  Click here for file
Genes (18): DLGAP5, IFI27, RRM2, FKBP4, TIMP1, KCNE5, HGF, DYNC1H1, PLEK, H2AJ, ADORA2B, CYFIP2, IL1B, ANXA1, JUNB, DNAJA1, ITGB4, SCARB1

Column: 1752-0509-5-87-S5.XLSX-Sheet2-Unnamed_12
Caption: in each sub-network and conducted enrichment analyses based on GO terms. See Additional File **5**  Additional File 5Genes shared by multiple gene sets in sub-networks  Click here for file
Genes (18): CCNA2, HLA-DQA1, TNC, LRRC2, CCL3, CXCL2, CDKN3, INCENP, ABCD2, IFI44L, HSPE1, ITGA3, MPO, LDLR, AIMP2, RPA1, CD14, GALK1

Column: 1752-0509-5-87-S5.XLSX-Sheet2-Unnamed_13
Caption: in each sub-network and conducted enrichment analyses based on GO terms. See Additional File **5**  Additional File 5Genes shared by multiple gene sets in sub-networks  Click here for file
Genes (16): MAP4K4, SPIDR, COL1A2, NAP1L1, CDKN3, HSPA13, FSTL1, BST2, TACC3, CCL20, NPM1, MS4A3, CCL5, ALAD, ITGA3, IFNAR2

Column: 1752-0509-5-87-S5.XLSX-Sheet2-Unnamed_14
Caption: in each sub-network and conducted enrichment analyses based on GO terms. See Additional File **5**  Additional File 5Genes shared by multiple gene sets in sub-networks  Click here for file
Genes (18): SERPING1, CCL2, PAICS, FGFR3, TOP2A, S100A9, HNRNPDL, OAS1, ABI3BP, MDM2, SOX9, CDC20, STAT1, TRIM22, CDKN2C, NRXN2, PLSCR1, CDC25C

Column: 1752-0509-5-87-S5.XLSX-Sheet2-Unnamed_15
Caption: in each sub-network and conducted enrichment analyses based on GO terms. See Additional File **5**  Additional File 5Genes shared by multiple gene sets in sub-networks  Click here for file
Genes (18): CIB2, PRTN3, SYK, PSMA4, PFKP, MAD2L1, OASL, RAB6A, MCM4, HLA-E, RPL3, CEBPD, APOE, PMM1, TPM2, CDH11, STAT3, ICAM1

Column: 1752-0509-5-87-S5.XLSX-Sheet2-Unnamed_16
Caption: in each sub-network and conducted enrichment analyses based on GO terms. See Additional File **5**  Additional File 5Genes shared by multiple gene sets in sub-networks  Click here for file
Genes (18): ACTA2, RPL6, CDKN1A, UBC, BIRC3, RNASE6, PIM2, CCN1, TRIM21, BUB1, FLOT1, IL6, DHRS3, NECTIN4, S100A9, CDC25C, SRSF1, TYRO3

Column: 1752-0509-5-87-S5.XLSX-Sheet2-Unnamed_17
Caption: in each sub-network and conducted enrichment analyses based on GO terms. See Additional File **5**  Additional File 5Genes shared by multiple gene sets in sub-networks  Click here for file
Genes (17): PLSCR1, SERPINE2, CD83, HDAC1, CTPS1, TNF, ORM2, DHCR24, SERBP1, CCNA2, SLC7A14, TARDBP, COL3A1, SERPINF1, TTK, ARPC1B, TNFSF10

Column: 1752-0509-5-87-S5.XLSX-Sheet2-Unnamed_18
Caption: in each sub-network and conducted enrichment analyses based on GO terms. See Additional File **5**  Additional File 5Genes shared by multiple gene sets in sub-networks  Click here for file
Genes (16): AEBP1, OASL, PTPN11, VCAN, F3, CNKSR1, TRAFD1, CCND2, CD44, ITGA6, TYMS, HLA-DQA1, EZH2, HCAR3, SPON1, PC

Column: 1752-0509-5-87-S5.XLSX-Sheet2-Unnamed_19
Caption: in each sub-network and conducted enrichment analyses based on GO terms. See Additional File **5**  Additional File 5Genes shared by multiple gene sets in sub-networks  Click here for file
Genes (14): UCHL5, AXL, RSAD2, CFLAR, PLA2G6, CENPA, NFKB2, MMP1, TRIB2, FUT4, COL6A3, FIGNL1, ITGAL, FASN

Column: 1752-0509-5-87-S5.XLSX-Sheet2-Unnamed_20
Caption: in each sub-network and conducted enrichment analyses based on GO terms. See Additional File **5**  Additional File 5Genes shared by multiple gene sets in sub-networks  Click here for file
Genes (14): C3AR1, IDO1, PPARG, VPREB1, FN1, EMP3, ITGB5, CKS1B, CCL2, KLF7, ORC6, HSPA13, STAT1, HSD17B10

Column: 1752-0509-5-87-S5.XLSX-Sheet2-Unnamed_21
Caption: in each sub-network and conducted enrichment analyses based on GO terms. See Additional File **5**  Additional File 5Genes shared by multiple gene sets in sub-networks  Click here for file
Genes (13): RPL13A, RHOB, HMGB2, NMT1, ERCC3, CD44, XAF1, TMF1, TNFAIP2, CCNF, MMP14, RASD1, CXCL10

Column: 1752-0509-5-87-S5.XLSX-Sheet2-Unnamed_22
Caption: in each sub-network and conducted enrichment analyses based on GO terms. See Additional File **5**  Additional File 5Genes shared by multiple gene sets in sub-networks  Click here for file
Genes (12): SGPL1, SLC7A5, PLA2G7, PRC1, TRAF1, IRF1, QSOX1, RNF11, CCN2, ABLIM1, MCM2, GCC2

Column: 1752-0509-5-87-S5.XLSX-Sheet2-Unnamed_23
Caption: in each sub-network and conducted enrichment analyses based on GO terms. See Additional File **5**  Additional File 5Genes shared by multiple gene sets in sub-networks  Click here for file
Genes (12): HSPG2, MCM7, CDC6, RRS1, CXCL8, SQLE, SLC2A4, SLAMF8, CXCL3, C1S, ACTA1, CTCF

Column: 1752-0509-5-87-S5.XLSX-Sheet2-Unnamed_24
Caption: in each sub-network and conducted enrichment analyses based on GO terms. See Additional File **5**  Additional File 5Genes shared by multiple gene sets in sub-networks  Click here for file
Genes (11): BCL2A1, IL6, ITGB8, GSDME, KIF14, UHRF1, TNFAIP3, LBR, TST, VEGFA, ACTG2

Column: 1752-0509-5-87-S5.XLSX-Sheet2-Unnamed_25
Caption: in each sub-network and conducted enrichment analyses based on GO terms. See Additional File **5**  Additional File 5Genes shared by multiple gene sets in sub-networks  Click here for file
Genes (11): APEX1, LRRC17, LGALS3BP, ACTN1, CCR1, TPX2, PDCD5, CCNG1, TP53, CXCL8, PLK1

Column: 1752-0509-5-87-S5.XLSX-Sheet2-Unnamed_26
Caption: in each sub-network and conducted enrichment analyses based on GO terms. See Additional File **5**  Additional File 5Genes shared by multiple gene sets in sub-networks  Click here for file
Genes (11): TUBA1A, PSMD14, AURKA, ADCY9, SGCB, LUM, PML, LAPTM5, CDKN1B, CCNA2, CD14

Column: 1752-0509-5-87-S5.XLSX-Sheet2-Unnamed_27
Caption: in each sub-network and conducted enrichment analyses based on GO terms. See Additional File **5**  Additional File 5Genes shared by multiple gene sets in sub-networks  Click here for file
Genes (9): SIRPA, KIF23, AKAP12, VCAM1, SERPINE1, IFI6, NOTCH2, PHLDA1, CEBPD

Column: 1752-0509-5-87-S5.XLSX-Sheet2-Unnamed_28
Caption: in each sub-network and conducted enrichment analyses based on GO terms. See Additional File **5**  Additional File 5Genes shared by multiple gene sets in sub-networks  Click here for file
Genes (9): PCLAF, CDC6, TNFAIP3, SLC11A1, ATP9A, BAG1, NT5E, TNFAIP2, DDIT4

Column: 1752-0509-5-87-S5.XLSX-Sheet2-Unnamed_29
Caption: in each sub-network and conducted enrichment analyses based on GO terms. See Additional File **5**  Additional File 5Genes shared by multiple gene sets in sub-networks  Click here for file
Genes (9): SERPINB2, GMPR, ALOX5, BMP4, CHAF1A, PTTG1, DUSP1, PLAT, TAP1

Column: 1752-0509-5-87-S5.XLSX-Sheet2-Unnamed_30
Caption: in each sub-network and conducted enrichment analyses based on GO terms. See Additional File **5**  Additional File 5Genes shared by multiple gene sets in sub-networks  Click here for file
Genes (10): HELLS, ADAR, RND3, ARHGDIB, BUB1B, CASP4, CAPN2, TARDBP, EXOSC7, SOD2

Column: 1752-0509-5-87-S5.XLSX-Sheet2-Unnamed_31
Caption: in each sub-network and conducted enrichment analyses based on GO terms. See Additional File **5**  Additional File 5Genes shared by multiple gene sets in sub-networks  Click here for file
Genes (10): CBLB, BIRC5, UBE2C, TNFSF9, KIF11, SPARC, CDKN2B, CCL5, HNRNPA2B1, CTSB

Column: 1752-0509-5-87-S5.XLSX-Sheet2-Unnamed_32
Caption: in each sub-network and conducted enrichment analyses based on GO terms. See Additional File **5**  Additional File 5Genes shared by multiple gene sets in sub-networks  Click here for file
Genes (9): CXCR4, CD44, PLSCR1, KIF20A, COL18A1, SLC29A1, UBE2T, TK1, TRIB1

Column: 1752-0509-5-87-S5.XLSX-Sheet2-Unnamed_33
Caption: in each sub-network and conducted enrichment analyses based on GO terms. See Additional File **5**  Additional File 5Genes shared by multiple gene sets in sub-networks  Click here for file
Genes (9): CYP11A1, CREBBP, RACGAP1, YWHAH, SLC7A5, DAB2, PLAAT4, CASP1, KIF22

Column: 1752-0509-5-87-S5.XLSX-Sheet2-Unnamed_34
Caption: in each sub-network and conducted enrichment analyses based on GO terms. See Additional File **5**  Additional File 5Genes shared by multiple gene sets in sub-networks  Click here for file
Genes (9): FCN1, IFIT5, CFLAR, MCM2, DAPK1, ADM, ATF3, LSM3, DUSP9

Column: 1752-0509-5-87-S5.XLSX-Sheet2-Unnamed_35
Caption: in each sub-network and conducted enrichment analyses based on GO terms. See Additional File **5**  Additional File 5Genes shared by multiple gene sets in sub-networks  Click here for file
Genes (9): CITED2, MCM5, TRIP13, HLA-DQB1, DYNLL1, CXCL10, ATIC, DDX10, ISG20

Column: 1752-0509-5-87-S5.XLSX-Sheet2-Unnamed_36
Caption: in each sub-network and conducted enrichment analyses based on GO terms. See Additional File **5**  Additional File 5Genes shared by multiple gene sets in sub-networks  Click here for file
Genes (9): BACH1, HLA-DRA, CKS2, DHRS3, NCAPH, COX6C, SAMHD1, CXCL5, FMO1

Column: 1752-0509-5-87-S5.XLSX-Sheet2-Unnamed_37
Caption: in each sub-network and conducted enrichment analyses based on GO terms. See Additional File **5**  Additional File 5Genes shared by multiple gene sets in sub-networks  Click here for file
Genes (9): CUL1, NEK2, ADGRG1, AURKB, CXCL8, DUSP14, EIF2AK2, BRD2, IL7R

Column: 1752-0509-5-87-S5.XLSX-Sheet2-Unnamed_38
Caption: in each sub-network and conducted enrichment analyses based on GO terms. See Additional File **5**  Additional File 5Genes shared by multiple gene sets in sub-networks  Click here for file
Genes (8): DDX5, MELK, IFI35, MAOA, GPRC5B, DYRK1A, NT5DC2, LYN

Column: 1752-0509-5-87-S5.XLSX-Sheet2-Unnamed_39
Caption: in each sub-network and conducted enrichment analyses based on GO terms. See Additional File **5**  Additional File 5Genes shared by multiple gene sets in sub-networks  Click here for file
Genes (9): NFKB2, DUSP6, PRIM1, UBE2L6, CENPF, DYRK3, CD68, GRK5, NAMPT

Column: 1752-0509-5-87-S5.XLSX-Sheet2-Unnamed_40
Caption: in each sub-network and conducted enrichment analyses based on GO terms. See Additional File **5**  Additional File 5Genes shared by multiple gene sets in sub-networks  Click here for file
Genes (8): NMI, HGFAC, RAD21, ETS2, SAT1, EGFR, COL3A1, ANLN

Column: 1752-0509-5-87-S5.XLSX-Sheet2-Unnamed_41
Caption: in each sub-network and conducted enrichment analyses based on GO terms. See Additional File **5**  Additional File 5Genes shared by multiple gene sets in sub-networks  Click here for file
Genes (9): PSME1, IL1R1, CXCL1, EXT1, RAD51, IDS, PLK1, COL6A1, SERPINA3

Column: 1752-0509-5-87-S5.XLSX-Sheet2-Unnamed_42
Caption: in each sub-network and conducted enrichment analyses based on GO terms. See Additional File **5**  Additional File 5Genes shared by multiple gene sets in sub-networks  Click here for file
Genes (9): CSTF1, DUSP1, RRM2, MMP11, RANBP1, FGF2, BCL2A1, GBP1, IFI30

Column: 1752-0509-5-87-S5.XLSX-Sheet2-Unnamed_43
Caption: in each sub-network and conducted enrichment analyses based on GO terms. See Additional File **5**  Additional File 5Genes shared by multiple gene sets in sub-networks  Click here for file
Genes (9): MCM6, IFRD1, PHKA2, RFC3, FLNC, CTNNA1, IRF2, GDF15, C5AR1

Column: 1752-0509-5-87-S5.XLSX-Sheet2-Unnamed_44
Caption: in each sub-network and conducted enrichment analyses based on GO terms. See Additional File **5**  Additional File 5Genes shared by multiple gene sets in sub-networks  Click here for file
Genes (9): CTSB, RFC5, IL4R, GEM, CCL18, NMI, POP5, MCM4, IFITM3

Column: 1752-0509-5-87-S5.XLSX-Sheet2-Unnamed_45
Caption: in each sub-network and conducted enrichment analyses based on GO terms. See Additional File **5**  Additional File 5Genes shared by multiple gene sets in sub-networks  Click here for file
Genes (9): EZH2, RRM1, IFRD1, FCER1G, MSH2, ICAM1, PRKX, PTGER4, CTSC

Column: 1752-0509-5-87-S5.XLSX-Sheet2-Unnamed_46
Caption: in each sub-network and conducted enrichment analyses based on GO terms. See Additional File **5**  Additional File 5Genes shared by multiple gene sets in sub-networks  Click here for file
Genes (9): TDRD7, NFIL3, HLA-F, DYRK2, VEGFA, JMJD6, SYNCRIP, KIDINS220, MYBL2

Column: 1752-0509-5-87-S5.XLSX-Sheet2-Unnamed_47
Caption: in each sub-network and conducted enrichment analyses based on GO terms. See Additional File **5**  Additional File 5Genes shared by multiple gene sets in sub-networks  Click here for file
Genes (9): KLF7, UBE2T, PTGDS, FDFT1, MCM3, GCH1, PTH1R, BIRC3, NAMPT

Column: 1752-0509-5-87-S5.XLSX-Sheet2-Unnamed_48
Caption: in each sub-network and conducted enrichment analyses based on GO terms. See Additional File **5**  Additional File 5Genes shared by multiple gene sets in sub-networks  Click here for file
Genes (8): FKBP4, QSOX1, PMAIP1, PCNA, KRT18, CD83, UCHL5, RARRES1

Column: 1752-0509-5-87-S5.XLSX-Sheet2-Unnamed_49
Caption: in each sub-network and conducted enrichment analyses based on GO terms. See Additional File **5**  Additional File 5Genes shared by multiple gene sets in sub-networks  Click here for file
Genes (8): RELB, GADD45A, PPP3CA, DUSP2, RGS2, LHFPL2, ASPM, RB1

Column: 1752-0509-5-87-S5.XLSX-Sheet2-Unnamed_50
Caption: in each sub-network and conducted enrichment analyses based on GO terms. See Additional File **5**  Additional File 5Genes shared by multiple gene sets in sub-networks  Click here for file
Genes (8): TRIM14, HMMR, RNH1, GAS1, SFPQ, RGS2, CDT1, ETS2

Column: 1752-0509-5-87-S5.XLSX-Sheet2-Unnamed_51
Caption: in each sub-network and conducted enrichment analyses based on GO terms. See Additional File **5**  Additional File 5Genes shared by multiple gene sets in sub-networks  Click here for file
Genes (9): ITGB1, SERPINF1, IFI44, MAP2K3, SF1, RRM1, SRSF2, G0S2, COL18A1

Column: 1752-0509-5-87-S5.XLSX-Sheet2-Unnamed_52
Caption: in each sub-network and conducted enrichment analyses based on GO terms. See Additional File **5**  Additional File 5Genes shared by multiple gene sets in sub-networks  Click here for file
Genes (9): SGK1, NFKBIA, KIF20A, TRAF1, GADD45B, DCK, SLC2A3, ITGB5, MAPRE2

Column: 1752-0509-5-87-S5.XLSX-Sheet2-Unnamed_53
Caption: in each sub-network and conducted enrichment analyses based on GO terms. See Additional File **5**  Additional File 5Genes shared by multiple gene sets in sub-networks  Click here for file
Genes (9): H2AX, SPINT2, ADAM8, MYO10, GCH1, CCL8, DTL, TPM1, MN1

Column: 1752-0509-5-87-S5.XLSX-Sheet2-Unnamed_54
Caption: in each sub-network and conducted enrichment analyses based on GO terms. See Additional File **5**  Additional File 5Genes shared by multiple gene sets in sub-networks  Click here for file
Genes (9): EIF1AX, NPC2, NASP, C1QA, SRF, ADD3, ELF1, MYLK, GLRX

Column: 1752-0509-5-87-S5.XLSX-Sheet2-Unnamed_55
Caption: in each sub-network and conducted enrichment analyses based on GO terms. See Additional File **5**  Additional File 5Genes shared by multiple gene sets in sub-networks  Click here for file
Genes (9): ARL4C, SEMA3C, PLA2G4A, PLK4, FKBP4, IFI30, PAWR, TCEA1, CCL22

Column: 1752-0509-5-87-S5.XLSX-Sheet2-Unnamed_56
Caption: in each sub-network and conducted enrichment analyses based on GO terms. See Additional File **5**  Additional File 5Genes shared by multiple gene sets in sub-networks  Click here for file
Genes (8): TPP1, TGFBI, CDC25C, AXL, PDLIM3, HMGB2, IL1RN, HLA-B

Column: 1752-0509-5-87-S5.XLSX-Sheet2-Unnamed_57
Caption: in each sub-network and conducted enrichment analyses based on GO terms. See Additional File **5**  Additional File 5Genes shared by multiple gene sets in sub-networks  Click here for file
Genes (9): CCNF, TIPARP, CDK14, CD74, ACP3, IL7R, CCL5, AUTS2, HNRNPA2B1

Column: 1752-0509-5-87-S5.XLSX-Sheet2-Unnamed_58
Caption: in each sub-network and conducted enrichment analyses based on GO terms. See Additional File **5**  Additional File 5Genes shared by multiple gene sets in sub-networks  Click here for file
Genes (9): CFLAR, MCM3, INHBA, CD14, NCAPH, UGCG, ADD3, PI4K2A, CXCL10

Column: 1752-0509-5-87-S5.XLSX-Sheet2-Unnamed_59
Caption: in each sub-network and conducted enrichment analyses based on GO terms. See Additional File **5**  Additional File 5Genes shared by multiple gene sets in sub-networks  Click here for file
Genes (9): RFC4, NUP88, IFIT1, ALPL, XRCC6, CD52, CLEC5A, PIK3CD, IQGAP2

Column: 1752-0509-5-87-S5.XLSX-Sheet2-Unnamed_60
Caption: in each sub-network and conducted enrichment analyses based on GO terms. See Additional File **5**  Additional File 5Genes shared by multiple gene sets in sub-networks  Click here for file
Genes (8): PA2G4, CRIP1, VCAM1, BARD1, ZNF148, ARHGEF5, LAPTM5, PLCL1

Column: 1752-0509-5-87-S5.XLSX-Sheet2-Unnamed_61
Caption: in each sub-network and conducted enrichment analyses based on GO terms. See Additional File **5**  Additional File 5Genes shared by multiple gene sets in sub-networks  Click here for file
Genes (9): ARPC1A, FERMT2, HELLS, BAG1, ZNF217, PLK1, CXCL2, CDC42, NCF2

Column: 1752-0509-5-87-S5.XLSX-Sheet2-Unnamed_62
Caption: in each sub-network and conducted enrichment analyses based on GO terms. See Additional File **5**  Additional File 5Genes shared by multiple gene sets in sub-networks  Click here for file
Genes (9): KIF22, PLK4, PI3, BTG1, PMAIP1, EMP1, BBC3, ADNP, DARS1

Column: 1752-0509-5-87-S5.XLSX-Sheet2-Unnamed_63
Caption: in each sub-network and conducted enrichment analyses based on GO terms. See Additional File **5**  Additional File 5Genes shared by multiple gene sets in sub-networks  Click here for file
Genes (9): DDX3X, PPP3R1, IL1A, POLE2, BCL6, AKR1A1, CASP8, KIFC1, PIM1

Column: 1752-0509-5-87-S5.XLSX-Sheet2-Unnamed_64
Caption: in each sub-network and conducted enrichment analyses based on GO terms. See Additional File **5**  Additional File 5Genes shared by multiple gene sets in sub-networks  Click here for file
Genes (9): NUSAP1, ALCAM, CH25H, PRKD1, PSMD6, ECT2, PIM2, IL1R1, BNIP3L

Column: 1752-0509-5-87-S5.XLSX-Sheet2-Unnamed_65
Caption: in each sub-network and conducted enrichment analyses based on GO terms. See Additional File **5**  Additional File 5Genes shared by multiple gene sets in sub-networks  Click here for file
Genes (9): RPA3, PTGS2, RFC3, CD55, PTPRE, ALDOA, GHITM, EPS15, ME1

Column: 1752-0509-5-87-S5.XLSX-Sheet2-Unnamed_66
Caption: in each sub-network and conducted enrichment analyses based on GO terms. See Additional File **5**  Additional File 5Genes shared by multiple gene sets in sub-networks  Click here for file
Genes (8): CNTNAP1, RPA1, KANK1, PTPRE, SNRPA1, RAB33B, NFKBIA, HDGFL3

Column: 1752-0509-5-87-S5.XLSX-Sheet2-Unnamed_67
Caption: in each sub-network and conducted enrichment analyses based on GO terms. See Additional File **5**  Additional File 5Genes shared by multiple gene sets in sub-networks  Click here for file
Genes (9): NPL, ASNS, COL15A1, MANF, GEM, RAC2, RAB5C, SMC4, HMGN3

Column: 1752-0509-5-87-S5.XLSX-Sheet2-Unnamed_68
Caption: in each sub-network and conducted enrichment analyses based on GO terms. See Additional File **5**  Additional File 5Genes shared by multiple gene sets in sub-networks  Click here for file
Genes (9): RANGAP1, IFIH1, S100A6, CDC45, NRP1, FANCI, ATP1B1, HNRNPD, CREBL2

Column: 1752-0509-5-87-S5.XLSX-Sheet2-Unnamed_69
Caption: in each sub-network and conducted enrichment analyses based on GO terms. See Additional File **5**  Additional File 5Genes shared by multiple gene sets in sub-networks  Click here for file
Genes (9): CDCA8, RASAL2, HNRNPR, CSF1, SLC7A11, RAC2, AURKA, IFIT2, TUBB

Column: 1752-0509-5-87-S5.XLSX-Sheet2-Unnamed_70
Caption: in each sub-network and conducted enrichment analyses based on GO terms. See Additional File **5**  Additional File 5Genes shared by multiple gene sets in sub-networks  Click here for file
Genes (9): HSPA8, RNASE1, VCAN, CYP1B1, BMP4, MAP3K10, RGS5, TNFAIP6, CDCA3

Column: 1752-0509-5-87-S5.XLSX-Sheet2-Unnamed_71
Caption: in each sub-network and conducted enrichment analyses based on GO terms. See Additional File **5**  Additional File 5Genes shared by multiple gene sets in sub-networks  Click here for file
Genes (9): TNFAIP3, PDXK, BYSL, RPRM, DNAJC9, CENPE, ID1, CYP19A1, TOB1

Column: 1752-0509-5-87.nxml--Gene
Caption: The **1**  Top 20 most frequently appearing genes in 1,186 published gene sets in MSigDBTNFAIP3CDC2IL8HMGB2RHOBGADD45APCNACCND1ATF3TOP2A
Genes (10): IFITM1, IL6, VEGFA, MYC, CCN2, ISG15, STAT1, ID2, SERPINE1, CDKN1A

Column: 1752-0509-5-87.nxml--Gene_1
Caption: The **1**  Top 20 most frequently appearing genes in 1,186 published gene sets in MSigDBTNFAIP3CDC2IL8HMGB2RHOBGADD45APCNACCND1ATF3TOP2A
Genes (9): CCND1, PCNA, TNFAIP3, GADD45A, HMGB2, CXCL8, ATF3, RHOB, TOP2A
